Paper: PMC3203946
Source: Rummagene, which extracts columns of genes from supplementary tables. Genes are given as human symbols even where the study used another organism, and not in the table's order.

Column: pone.0027021.s004.xls-Sheet1-HGNC_name
Caption: expressed genes that meet our FDR criterion for each tissue can be found in **Table S2**  Complete list of expressed genes that meet the 1.0×10−11 FDR criterion for heart, skeletal muscle, and WAT.(XLS)  Click here for additional data file
Genes (89): ACAA2, ACSL1, ACTC1, ACTN2, ACTN3, ALDH1A2, AMOTL1, ASB2, ATP1A2, ATP2A2, ATP5MC2, BSG, CA3, CASQ1, CCDC69, CKMT2, CMYA5, COL1A1, COQ10A, COQ8A, DCBLD2, DDB1, EEF1A2, EEF2, FBP2, FBXO32, FHL1, GLUL, GPD1, GPX3, HADHA, HMGCS2, HSP90AB1, HSPB7, IGFN1, KLHL31, KRABD5, LDB3, LDHA, LMOD2, MAP4, MBTPS1, MT-ATP6, MT-ATP8, MT-CO1, MT-CO2, MT-CO3, MT-CYB, MT-ND1, MT-ND2, MT-ND6, MYBPC1, MYBPC2, MYBPH, MYH1, MYH2, MYH4, MYH6, MYL2, NDRG2, NEB, NFE2L1, NRAP, PDE4DIP, PDK4, PDLIM3, PKM, RPS15, RPS2, SLC25A4, SLC27A1, SLN, SMAD3, TCAP, TFRC, TMED2, TMEM38A, TNNC1, TNNT1, TPM2, TRIM63, TTN, UBE2V1, UCP3, UQCRC1, USP13, XIRP2, YBX3, ZNF420

Column: pone.0027021.s004.xls-Sheet2-HGNC_name
Genes (152): ACADVL, ACSL1, ACTC1, ADPRHL1, ALDH1A2, ALDOA, ALMS1, ANK3, ANKRD1, APP, AQP1, ATAD2B, ATP1A1, ATP2A1, ATP2A2, ATP5F1B, ATP5MC2, BLTP2, BSG, C14orf180, CALU, CAVIN4, CCND2, CD81, CKM, CLIC5, CMYA5, COL3A1, COL4A1, COQ8A, COX4I1, CPT1A, CPT1B, CRAT, CRIP2, CRYAB, CSDE1, CSRP3, CTNNA1, CTSD, DCBLD2, DDB1, DES, EEF1A2, EIF4B, EIF4G2, ENO3, ERN1, FLNC, FTH1, GAPDH, GLUL, GPAM, HADHB, HBA2, HELZ, HSPA9, HSPB1, HSPB6, HSPB8, IGFBP5, IVNS1ABP, JUP, KLHL31, KRABD5, LAMC1, LMO7, LPGAT1, LPL, MAF1, MAPK9, MB, MBTPS1, MORF4L2, MT-ATP6, MT-ATP8, MT-CO1, MT-CO2, MT-CO3, MT-CYB, MT-ND1, MT-ND2, MT-ND4, MT-ND4L, MT-ND6, MYBPC3, MYH1, MYH4, MYH6, MYH7, MYL2, MYL3, MYL9, MYOZ2, NEBL, NNT, NOLC1, NPPA, NRIP3, NUCKS1, OXCT1, PABPC4, PAM, PARM1, PCMTD1, PDE4DIP, PDHA1, PDK4, PKM, PNLIP, PNPLA2, PPFIBP1, PPIG, PPM1K, PPP1CB, PPP1R13B, PPP1R14C, PRKAR1A, PRPF8, PSMD8, QKI, RAB14, RGS5, RYR2, SELENOW, SERBP1, SLC25A4, SLC44A2, SLC8A1, SMAD3, SORBS1, SORBS2, SPDYA, SPON1, SPTBN1, SRL, SVIL, TCAP, TFRC, TLE5, TNNI3, TNNT2, TPM1, TTN, TWF2, UBE2V1, UCP2, XIRP2, XPO4, ZNF106, ZNF540, ZNF790

Column: pone.0027021.s004.xls-Sheet3-HGNC_name
Genes (131): ACSL1, ACTA1, ADAM7, ADIPOR2, AHNAK, AHNAK2, ALB, AMY2B, ANXA2, ANXA8, AOC3, ASB2, ATP1A2, ATP2A1, C3, CA3, CACNA1B, CAV1, CAVIN1, CD151, CD36, CEL, CELA2A, CELA3B, CHI3L1, CIDEC, CLPS, COL15A1, COL1A1, COL1A2, COL3A1, COL4A1, COL4A2, COL5A1, COL5A3, CPA1, CPA2, CPB1, CPT1A, CRYAB, CST3, CTRB1, CTRB2, CTRC, CTRL, CYP2F1, DDRGK1, DES, DGAT2, EEF1A1, EHD2, EIF4B, ENO1, FABP4, FADS3, FASN, FCN1, FHIP2B, FHL1, FTL, FZD4, GP2, GPD1, GPX5, GSN, HMGCS2, HSPB1, HSPB6, IGFBP4, IGFBP5, INMT, ITGB1, IVD, LAMP2, LEP, LIPE, LPL, LRP1, MAP1B, MFAP4, MT-ATP6, MT-CO1, MT-CO2, MT-CO3, MT-CYB, MT-ND1, MT-ND2, MT-ND4, MT-ND6, MYH1, MYH11, MYH4, MYH6, NECAP2, NET1, NID1, NNAT, PABPC1, PCK1, PDK4, PEA15, PFKFB3, PLAAT3, PLIN4, PNLIP, PNLIPRP1, PNLIPRP2, PNPLA2, PRSS3, PTGR1, RET, RNASE1, SARAF, SCD, SEMA3G, SH3PXD2A, SORBS1, SPARC, SRRM2, STAR, THBS1, THRSP, TIPARP, TRARG1, TSC22D3, UBAC1, VCAM1, VIM, XDH, YWHAQ, ZG16
